Source: Rummagene, which extracts columns of genes from supplementary tables. Genes are given as human symbols even where the study used another organism, and not in the table's order.

Genes (5): VIM, GAPDH, CAT, HSPD1, EEF1A1
Column: jcp0227-3333.nxml--Gene; jcp0227-3333.pdf-4-1_Gene
Caption: gel allowed the identification of almost all the spots immunorevealed under the conditions tested (**Table II**)  Redox proteomics of AKU chondrocytesGAPDHEEF1A1VIMCATHSP60

Genes (17): PARK7, CTSD, PHB1, GAPDH, P4HB, ATP5F1B, PDCD6IP, HSPA9, ACO2, TKT, CALR, TUFM, P4HA1, PEBP1, LDHB, EEF1A1, NME1
Column: jcp0227-3333.pdf-1-DPYSL2

Genes (13): TAGLN, RANBP1, ANXA5, TPM3, LGALS3, WDFY1, UBE2K, GSN, TUBB, ANXA4, VCP, VIM, ARHGDIA
Column: jcp0227-3333.pdf-2-PSME1

Genes (7): GSTO1, PRDX6, PRDX1, CRYAA, NNMT, CRYAB, GSTP1
Column: jcp0227-3333.pdf-3-CH60

Genes (12): GSTO1, NNMT, PRDX6, FTL, HSPA4, SERPINH1, GSTP1, SOD2, CRYAA, CRYAB, HSP90B1, PRDX1
Column: jcp0227-3333.pdf-3-HSP60

Paper: PMC3427902
